Paper: PMC10588020 (part 4 of 4)
Source: Rummagene, which extracts columns of genes from supplementary tables. Genes are given as human symbols even where the study used another organism, and not in the table's order.

Column: 13059_2023_3080_MOESM11_ESM.xlsx-RBC-Unnamed_1
Genes (598): ROCK1, HYCC2, ATP11B, PAQR3, ARPC1B, FN1, CLN3, MIF, IFITM2, THBS3, TSC22D3, PSMA7, MED17, KLF6, ETV6, PIGO, FCER1G, STK4, CLDN5, VCP, FASTKD4, CHKB, COG4, PAPOLA, UNC45A, KCTD20, ARHGAP15, KPNA4, FAM53B, CPM, NDUFV3, MAPK14, LGALS3, IFT25, YWHAH, OXCT1, LTA4H, PRNP, SNRNP70, YDJC, MGAT5, TMEM165, CPVL, PPP1R15B, KCNA3, HSPA1B, PRCP, GSTK1, HLA-DMB, LARP1, SERPINE1, CD58, CD164, SLFN11, ISCU, RAB7A, ASAH1, HSPA4, CMC1, TMBIM6, CD96, NID1, SNAP23, APPBP2, CIITA, NMT1, TMEM50A, APBB3, PASK, RNF213, PSMB9, SF3B1, SEC61G, NUCB1, SPPL2A, SRSF1, LPP, CLEC4D, CYFIP1, PODXL, HSD17B4, POGK, DPYD, UBE2D2, RNF214, TRMU, TCF7L2, FIP1L1, RIT1, SMARCD1, RBM25, LAIR1, SF3B5, DAPP1, NME1, RNF31, NIN, CD74, HCK, PDIA5, TM4SF1, SERPING1, SRSF5, JAK3, ABRACL, ATP2A3, CALHM6, ANAPC5, PIK3IP1, ME1, TOR1B, FCGR2B, CD52, ZFYVE27, IFI30, STRADA, PAFAH1B2, CCDC9, PI15, PDCD6IP, IKBIP, COLGALT1, SEPTIN11, GFUS, WRAP73, TRIM21, STK17B, PTPN12, SLC2A3, NUFIP2, G6PD, PHKG2, CYBB, PFKP, HLA-C, IL21R, NSD1, PPP2R3C, DTD1, ASCC3, PDE4DIP, BDP1, CTSL, ARL2, SYNRG, HLA-E, GLA, DENND4C, STIM2, DCP1A, DBNL, CBLB, NPEPL1, GRAMD1A, SUGP2, BIRC3, LSM5, ADA2, CCNL1, SLC43A2, S100A9, EIF4G2, CRBN, PYURF, PFKL, PLXDC2, IKBKG, PHF11, CLEC7A, LY6G5B, CEP20, CDC50A, INTS4, CERS5, ATG7, TSN, XIAP, SRRM2, UBA7, PTPN6, SLC10A7, MGST2, HLA-DOA, HCFC1, SYMPK, COX15, COX5A, PRPF40A, MSH6, HERC4, CCDC43, JUNB, COQ10B, SSR2, HTATIP2, C1S, IL2RA, SH3BGRL, MTMR1, CSTB, FEZ2, CTTN, DCTN3, SON, UHMK1, CENPN, PSMC4, CINP, PPM1M, VEGFA, GNA13, ANXA5, TNFAIP2, JAML, PCED1A, WDR81, DCTN4, ARHGEF10L, PET100, CD44, RAB1A, PRC1, NUP62, RNF141, MTHFD1, ENTPD4, ARMH1, CCNA2, ITPR2, FXYD5, ATP5ME, MRC1, SNX10, MTPN, MNDA, EPB41L2, ARL6IP4, DMXL2, CTSS, ETHE1, RNF38, DMTN, COMMD10, HCLS1, ADAMTS2, LMNB1, SPN, BAZ2A, ALCAM, GOLM1, KHNYN, GALNS, LUM, CYBC1, PPIG, SLC25A40, S100A6, BNIP2, GPX4, ZNF675, TRPS1, CHURC1, NNMT, GBP1, EHBP1L1, ARSA, DNAJA1, CDV3, PGS1, OSGEP, BRD2, NUCB2, MATR3, NAGA, NDUFA6, SLC35D1, ITGB3BP, EPSTI1, TXNDC9, PML, EFR3A, HSP90AA1, RAB11A, DESI1, SRP72, ACSF3, FCGR1A, FLT4, MAN1B1, STK10, BST2, IGFBP4, ACTR3, OAS2, MT1G, NPC2, CALR, S100A13, SPARC, SPAG7, CXCL9, PFDN5, ARFGAP1, RNF167, HLA-DRA, CCDC102B, ARPC5L, XBP1, MYL12A, TNPO3, SLC37A1, PARVB, ANXA6, MAN2B1, TBXAS1, LMAN2, ATL2, HMMR, SNRPA, CTNNB1, ANAPC7, GBGT1, JAK2, BLOC1S5, TMEM185A, LCLAT1, TCIRG1, CCT2, CD151, LCK, SKIC2, ALG13, HLA-DPA1, C3AR1, PRDX3, CTSB, QKI, LRCH4, CXCL3, LIME1, NFKB2, ZNF740, HYAL2, AIF1, ACAA2, PLRG1, DIS3L, CPT1B, CPSF2, APOL6, LGALS1, DDX5, SEPTIN9, OAZ1, HERPUD1, YARS1, ZNF384, ANO8, PSTPIP2, APH1B, SFPQ, ECPAS, ATG4B, LCP1, UQCR11, NXF1, PRKAA1, NINJ1, CCL17, CXCL10, ERH, PSMB8, SLC25A11, VPS45, GRK2, MECP2, HEXD, MICAL1, MGP, CDC20, DYNC1LI1, H2BC15, GCA, RRAGA, GIMAP8, CIRSR, ARGLU1, SPI1, PSMA1, KLC1, H2BC5, PARP9, SLC4A1AP, IKZF1, SKAP2, FLOT2, SMG6, CEBPG, CAPG, CD163, DDB1, MACROH2A1, PSMA3, MCM5, SMARCAD1, CRLS1, AQP1, HLA-DQA1, AEBP2, SERPINA1, CFLAR, ZNF516, APLP2, FKBP5, CTSD, KCTD17, RGCC, PLTP, PSAP, DNTTIP1, YIPF5, SNX2, TRAPPC1, FANCD2, APBB1IP, SNRPD1, CNOT4, CWC22, SOD2, OGDH, NDST2, HNRNPD, ZFYVE21, SPC25, PRPF38B, OS9, KCNAB2, ITSN2, VPS13B, TSC2, FBXO7, HLA-DRB5, EIF2AK2, SH3BP1, CCDC167, GSK3B, KLHDC2, TOR1A, TAP2, MAPK1, ITGAL, APBA2, CYBA, ITGA4, U2AF1L4, CARD16, MFGE8, AP1G2, TUBA1B, SAMD4A, SPATA13, CREG1, EXT1, BCL2A1, ACAT1, FUS, JCHAIN, SUN2, SERPINB6, CTSH, MPZL2, PSMG1, ISY1, MED15, SFXN1, CTNND1, NARS1, GLUL, AP3D1, SEH1L, GBP2, KCTD2, FMNL3, CITED2, H2AC11, HNRNPA2B1, OSTF1, POLR2K, MAPK9, RAB5IF, LTB, ZNF189, SEPTIN2, SSR1, FIG4, GMDS, SFT2D2, TNXB, NCAPH2, SAMHD1, ACADVL, PLP2, INPP5B, SPECC1L, TAP1, GART, SNX13, FKBP7, RNF115, CLK3, BAZ1A, ECHDC1, TPRA1, STAT1, SLC12A8, B2M, VIM, MS4A4A, LIMS1, CCNC, IL2RG, H1-5, STIM1, LYZ, CBFB, HMOX1, CYTH1, NCAPD3, LSM7, MARK3, ARHGEF1, CD63, PAICS, NAA20, CMTM6, SMPD1, CYP27A1, ATP6V1D, H4C3, MED6, DDX3X, RHBDF2, RUFY1, VPS52, PSTPIP1, CENPF, CASP8, OST4, PNMA1, PRKDC, BYSL, NFKBIA, ATP13A1, HLA-DMA, CAPZB, FPR2, IDH2, NADK, GATAD1, SNU13, AFF1, SRSF2, WARS1, PPIB, NSMCE2, ATF6, C9orf72, KCTD15, THOC7, BMP2K, GBP5, HNMT, SF3B3, ANXA1, SMNDC1, PTGES2, CLEC10A, POLE, RARRES1, PCLAF, EVI2A, WDR75, MSH2, EID1, RBM27, NSD2, CERT1, PDE7A, CLEC2D, SH3KBP1, CHD4, N4BP1, TSPO, SQOR, CCL21, SMAP2, CEP72, TCP1

Column: 13059_2023_3080_MOESM11_ESM.xlsx-T_NK-Unnamed_1
Genes (5): CLU, C3, FCGR2B, LYZ, ADAMTS2
